Paper: PMC11490355
Source: Rummagene, which extracts columns of genes from supplementary tables. Genes are given as human symbols even where the study used another organism, and not in the table's order.

Column: NIHMS2029380-supplement-Table_S3_7_18_xlsx.xlsx-All_sSNVs_Annotations-SYMBOL
Genes (1554): AAMP, ABCA12, ABCA9, ABCC12, ABCG1, ABCG2, ABHD18, ABHD2, ABHD5, ABLIM2, ABLIM3, ACADS, ACER1, ACER3, ACOXL, ACSF3, ACSL5, ACSM6, ACSS3, ADAM12, ADAMTS16, ADAMTS2, ADAMTS20, ADAMTS6, ADAMTSL2, ADAMTSL3, ADAP1, ADARB2, ADCY2, ADD3, ADGRB3, ADGRL2, ADK, ADPRS, AEBP1, AEBP2, AFAP1L1, AFAP1L2, AFF1, AFF3, AGAP1, AGBL1, AGGF1, AGPAT2, AHCYL2, AHDC1, AIG1, AJAP1, AJM1, AK9, AKAP6, AKAP7, AKNAD1, AKR1C3, AKT3, ALCAM, ALK, ALKAL2, AMOTL1, ANGPT1, ANGPTL2, ANKRD13D, ANKRD42, ANKRD50, ANKS1B, ANO10, ANO6, ANP32A, ANTXR2, ANXA11, ANXA4, AP4M1, APBB1IP, APOD, APOL3, APP, AQP1, ARB2A, ARFRP1, ARHGAP10, ARHGAP20, ARHGAP26, ARHGDIG, ARHGEF10, ARHGEF28, ARID1B, ARL15, ARMC2, ARMC8, ARMC9, ARMH3, ARNT2, ASAH2B, ASB16, ASB4, ASCC1, ASCC2, ASIC2, ASTN1, ATAD1, ATAD2, ATAD3A, ATCAY, ATF7IP, ATF7IP2, ATG101, ATG16L1, ATN1, ATP10A, ATP10D, ATP13A4, ATP1A2, ATP1B3, ATP2B1, ATP4B, ATP6V0D1, ATP8A1, ATP8A2, ATP8B4, ATP9B, ATPAF1, ATRNL1, ATXN1, ATXN7, AUH, AUTS2, AXIN1, B3GNT2, B4GALNT4, BAG6, BANK1, BBS9, BCAP29, BCKDHB, BEGAIN, BEND6, BICD1, BICD2, BICRA, BIN1, BLOC1S5, BMP5, BMP6, BPTF, BRAF, BRAT1, BRINP1, BRINP3, BTAF1, BTBD2, BTBD9, BUD23, C10orf143, C10orf90, C11orf24, C11orf58, C12orf57, C16orf95, C1D, C22orf23, C2CD2, C2CD2L, C2CD5, C9, C9orf153, CA3, CACHD1, CACNA1D, CACNA1E, CACNA1H, CACNA1S, CACNA2D1, CACNA2D2, CACNA2D3, CACNB3, CACNG4, CADPS, CADPS2, CALB2, CALM1, CALN1, CAMK1G, CAMK2B, CAMK4, CAMKMT, CAMTA1, CAPG, CAPN12, CAPZB, CARD19, CARD9, CARS2, CASK, CASP4, CATSPERG, CBFA2T3, CBL, CBLB, CCAR1, CCDC120, CCDC125, CCDC148, CCDC149, CCDC171, CCDC178, CCDC180, CCDC24, CCDC3, CCDC33, CCDC50, CCDC90B, CCER2, CCL21, CCL8, CCNY, CCR4, CCR5, CCSER1, CCT6B, CD164, CD302, CD47, CD5, CD5L, CDC37L1, CDC42BPA, CDC42SE2, CDC45, CDH1, CDH12, CDH13, CDH19, CDH23, CDH4, CDIPT, CDK19, CDKAL1, CDKL1, CDKL3, CDKN1A, CDRT4, CDYL2, CEACAM4, CEBPZ, CELF5, CELSR1, CEMIP, CEMIP2, CENPA, CEP112, CEP128, CEP83, CEP85, CEP89, CEP95, CERCAM, CERS4, CERS6, CFAP221, CFAP46, CFAP61, CFAP92, CGN, CHCHD6, CHD1L, CHD5, CHM, CHRM2, CHRM3, CHRNA3, CHRNB4, CHST10, CHSY3, CILK1, CIPC, CISD2, CLASP1, CLCF1, CLCNKA, CLDN25, CLDN5, CLEC16A, CLIC6, CLIP4, CLTCL1, CLVS1, CMIP, CMPK2, CNBD1, CNGB1, CNKSR2, CNOT11, CNP, CNTFR, CNTN4, CNTN5, COA8, COL11A2, COL13A1, COL14A1, COL25A1, COL27A1, COL4A5, COL5A1, COMMD1, COP1, COPG2, COPS9, COX10, COX17, COX19, CPED1, CPNE4, CPNE5, CPQ, CPT1A, CPVL, CPXM2, CRACDL, CRAMP1, CREBRF, CREM, CRIP1, CRTAC1, CRTC1, CRYM, CSF1R, CSMD1, CSMD2, CSMD3, CSNK1A1L, CSNK1E, CSNK1G2, CSNK2A1, CTIF, CTNNA1, CTNNA2, CTNND2, CUBN, CUX1, CYB5R4, CYP1A1, CYP4F22, CYP7B1, CYTH4, DAB1, DACH2, DBF4B, DCAF10, DCAF8, DCC, DCDC1, DCK, DCLK1, DCUN1D2, DDX17, DDX19B, DENND5A, DGKB, DGKI, DHRSX, DIAPH1, DIAPH3, DIO2, DIP2C, DIPK1B, DKK3, DLAT, DLEC1, DLEU7, DLG1, DLG2, DLGAP1, DLGAP2, DMAC1, DMD, DNA2, DNAAF4, DNAH10, DNAH14, DNAH6, DNAH8, DNAJA3, DNAJC27, DNAJC7, DNLZ, DNM2, DNM3, DNMT3A, DOCK2, DOCK5, DOT1L, DPF3, DPP10, DPP6, DPT, DPY19L4, DPYD, DPYS, DRC11, DRC4, DSCAM, DSCAML1, DST, DTHD1, DTNA, DTX1, DUOX1, DUSP6, DYM, DYSF, EBF3, ECE1, EDA, EDEM3, EDN3, EEFSEC, EFCAB12, EFCAB14, EFCAB6, EFHC1, EFHD2, EFR3A, EGLN3, EIF2AK2, EIF3E, EIF4E3, ELAVL3, ELMOD3, ELOVL6, ELP3, ELP4, EMC2, EMC3, EML6, EN2, ENTREP3, EPB41L5, EPHA6, EPHA8, EPHB1, ERBB4, ERC1, ERC2, ESR1, ESR2, ESRP2, ESRRG, ESYT3, ETS1, ETS2, ETV6, EVL, EXD3, EXOC2, EXOC6, EXOC6B, EXOC7, EXTL3, EYS, F11, FAM156A, FAM169A, FAM194C, FAM219A, FAM53A, FAM78B, FAM9B, FANCA, FARP1, FARS2, FAT3, FBN1, FBN2, FBXL7, FBXO9, FBXW7, FCAR, FCN1, FEZ2, FGD5, FGF12, FGF13, FGF14, FGFRL1, FGGY, FHIP1A, FHIT, FHOD3, FIBCD1, FIP1L1, FIRRM, FKBP1B, FLI1, FLNC, FLT1, FNDC3B, FOS, FOXN1, FOXN3, FOXP1, FOXRED1, FREM3, FRMD3, FRMD5, FRY, FSTL5, FTO, FUT8, FXYD6, FXYD6-FXYD2, FYTTD1, GABRA6, GABRB1, GABRB3, GABRG3, GABRP, GAD1, GADL1, GALNT10, GALNT16, GALNT5, GALNT8, GALNTL6, GANC, GAPVD1, GATA4, GBE1, GCNT2, GDPD5, GFRA2, GGT7, GHR, GHRHR, GKN2, GLE1, GLRX2, GLRX3, GMCL1, GNA15, GNAI3, GNG7, GNGT1, GOLGA1, GOLGA7B, GPATCH11, GPATCH3, GPBP1L1, GPC4, GPC6, GPD2, GPHN, GPN2, GPR176, GPR26, GPR37, GPR39, GPRIN3, GPSM1, GRAMD4, GREP1, GRIA1, GRID1, GRID2, GRIK4, GRIN2A, GRIN2D, GRIN3A, GRINA, GRIP1, GRK3, GRK5, GRM4, GRM7, GRN, GRPEL2, GSDMD, GSK3B, GSX2, H6PD, HACD2, HAPLN4, HCN1, HDAC4, HDAC6, HDAC9, HDDC2, HEATR4, HEATR5B, HECA, HECW1, HELZ, HELZ2, HERC2, HERPUD1, HGF, HGS, HMCN2, HMGXB3, HPRT1, HR, HS3ST4, HS6ST3, HSD17B13, HSD3B7, HSF5, HSP90AA1, HSPA14, HSPA4L, HSPB7, HSPG2, IFNGR1, IGF1R, IGF2BP2, IGFBP7, IGFBPL1, IGFL4, IGSF21, IGSF3, IGSF9, IL1R1, IL1RAPL1, IL22RA1, ILF2, IMMP2L, INCA1, INIP, INKA2, INPP4B, INPP5A, INPP5D, INSR, INSYN2B, INTS1, INTS3, INTU, IPO7, IQCK, IQSEC1, ISG20, ITFG1, ITGA8, ITGAL, ITGB3, ITIH4, ITM2B, ITPA, ITPR1, ITPR2, ITPR3, IYD, JADE1, JAML, JAZF1, JMJD1C, JMY, JPH2, JPH3, JUP, KAT6B, KATNAL2, KAZN, KBTBD8, KCMF1, KCNA6, KCNAB1, KCNAB2, KCNB1, KCNB2, KCND2, KCNE1, KCNH2, KCNH5, KCNH7, KCNH8, KCNJ10, KCNJ6, KCNMA1, KCNQ3, KCNQ5, KCNT1, KCP, KCTD3, KDELR1, KDELR3, KDM2B, KDM4C, KIAA0825, KIAA1217, KIF1C, KIF24, KIF26B, KIT, KLC1, KLF12, KLF13, KLHDC3, KLHL1, KLHL15, KLHL22, KLHL35, KLHL6, KLHL8, KLK7, KLLN, KRTAP3-2, KSR2, KTN1, KY, LAMA2, LAMA4, LARGE1, LBH, LCORL, LDB3, LGALS3BP, LHB, LHFPL3, LHPP, LIG3, LINGO2, LINS1, LIPA, LLGL1, LMBR1, LMCD1, LMX1A, LPAR1, LPP, LRCH1, LRMDA, LRP12, LRP1B, LRRC20, LRRC28, LRRC3B, LRRC4C, LRRCC1, LRRIQ1, LRRIQ3, LRRIQ4, LRRTM4, LSAMP, LTV1, LUZP2, LY75, LY75-CD302, LYN, LYPD6, LZTS1, M1AP, MACROD2, MACROH2A1, MAD1L1, MADD, MAFA, MAGI1, MAGI2, MAGI3, MAMLD1, MAN1A1, MAN1A2, MANEAL, MAP2, MAP3K13, MAP3K7, MAP6, MAPK10, MAPK4, MAPK8IP3, MAPKAP1, MARCHF1, MARCHF7, MARK4, MATR3, MBD5, MBNL2, MBP, MCCC1, MCF2L2, MCM7, MCTP1, MCTP2, MDGA2, MEA1, MECOM, MED1, MED13L, MED15, MED26, MEGF11, MEIOC, MESD, METTL26, MFHAS1, MFSD2B, MGAT4C, MGAT5, MICAL1, MICAL3, MIER2, MIPOL1, MKLN1, MLC1, MLIP, MLLT10, MMP2, MNT, MORF4L1, MPEG1, MPRIP, MRGPRF, MRGPRG, MRPL1, MRPL12, MRPS22, MSR1, MSRA, MSRB3, MTAP, MTCL1, MTIF2, MTMR12, MTMR7, MTNR1A, MTREX, MTSS1, MTUS2, MUC2, MUSTN1, MX2, MYLK4, MYO10, MYO16, MYO18B, MYO1A, MYO1H, MYO3B, MYO7A, MYO7B, MYO9A, MYOCD, MYT1L, NAA35, NAALADL2, NAMPT, NAV1, NAV2, NAV3, NBEAL1, NCAN, NCKAP5, NCOA1, NCOR2, NDRG2, NDUFA10, NDUFAF2, NDUFAF6, NDUFAF7, NDUFB9, NEB, NEBL, NECTIN1, NEDD4, NEGR1, NEK1, NEK10, NELL1, NELL2, NEMF, NEMP1, NFATC3, NFIA, NFIB, NFIX, NFKBIB, NGEF, NHSL2, NINL, NKAIN2, NKAIN3, NKPD1, NKX2-8, NLGN1, NLGN4X, NLN, NLRC3, NMD3, NME9, NMI, NMNAT2, NMRAL1, NOL10, NOS1, NOS1AP, NOTCH1, NOTCH3, NOX3, NOXA1, NPAS3, NPHP4, NPNT, NR2C2AP, NR3C2, NR4A1, NRCAM, NREP, NRG3, NRIP3, NRP1, NRXN1, NRXN2, NRXN3, NSD1, NSD2, NTM, NTMT2, NTSR1, NUCB2, NUCLEOLIN, NUDT18, NUDT7, NUP210, NYAP2, OBSCN, OCLN, OLA1, OLFM1, OPCML, OPHN1, OPLAH, OR1I1, OR2AG2, OR2AK2, OR2F2, OR2G6, OR2L13, OR2S2, OR51E1, OR52K2, OR5J2, OR6X1, OR7A10, OSBPL5, OSBPL6, OSER1, OTUD7B, PACRG, PACS1, PACS2, PACSIN1, PAK4, PALLD, PALM2AKAP2, PARD3, PARD3B, PARD6G, PARP10, PASD1, PAX1, PAX2, PBX3, PC, PCDH15, PCDH9, PCDHB10, PCDHB11, PCDHB9, PCED1B, PCLO, PCSK5, PDC, PDE10A, PDE1C, PDE3B, PDE4B, PDE4D, PDE6A, PDE7B, PDE9A, PDGFD, PDGFRA, PDIA2, PDLIM1, PDLIM5, PDS5B, PDSS2, PDZD2, PELI3, PEPD, PER2, PEX14, PGAP4, PGBD5, PHACTR1, PHACTR2, PHACTR3, PHF2, PHF20L1, PHF21A, PHKB, PHLDB1, PHYHIPL, PIAS1, PIBF1, PID1, PIEZO1, PIEZO2, PIGK, PIGR, PIK3AP1, PIK3C2A, PIM1, PINX1, PIP4K2A, PIP5K1C, PKHD1, PKP4, PLA2G4D, PLA2G4E, PLA2R1, PLAG1, PLAGL2, PLCB4, PLCXD3, PLD5, PLEC, PLEKHG5, PLEKHM2, PLPPR3, PLS1, PLXDC2, PLXNA4, PMFBP1, PNKD, PNLIPRP3, PNPLA5, PNPLA6, POLD2, POLD3, POLK, POLQ, POLR2B, POLR2F, POMT2, POPDC2, POU2F1, POU2F3, POU6F2, PPCDC, PPFIA2, PPIL4, PPP1R37, PPP2R2B, PPP3CC, PRAM1, PRAME, PRDM8, PREX1, PRICKLE3, PRKAR1B, PRKCE, PRKCH, PRKCZ, PRKD1, PRKG1, PRKN, PRLR, PRMT8, PRORP, PROX1, PRRC2A, PRSS12, PSMA1, PSMA6, PSMD1, PTBP1, PTEN, PTH2R, PTK2, PTPN6, PTPRD, PTPRG, PTPRJ, PTPRK, PTPRM, PTPRN2, PTPRQ, PTX4, PUF60, PUM1, PUS1, PXDN, PXYLP1, QPCT, QRICH1, QSER1, QTGAL, RAB11FIP4, RAB19, RAB40C, RAB6B, RABGAP1L, RABGGTA, RABL6, RAD21L1, RAD51AP1, RAD51B, RALGAPA2, RALGAPB, RALGPS1, RALGPS2, RAP1A, RAP1GAP, RASA3, RASSF5, RBBP8, RBFOX1, RBFOX3, RBM19, RCOR3, REDIC1, REEP4, RELCH, REPS1, RERE, REXO1, RFESD, RFX3, RFX4, RFXANK, RGL1, RGS14, RGS5, RGS6, RGS7, RHOT2, RIMBP2, RIMKLB, RIOX1, RNASE3, RNF144B, RNF150, RNF175, RNF212B, RNF38, RNF4, RNFT2, RNLS, RO60, ROBO2, RORA, RORB, RPL18A, RPL22L1, RPL31, RPRD1A, RPS6KA2, RPS6KC1, RPTOR, RRP36, RSRC1, RTEL1, RTN4R, RUNX1, RUNX2, RUVBL2, RYBP, RYR2, SACK1G, SAMD12, SAMD4A, SAMSN1, SASH1, SAXO3, SBF1, SBSPON, SCAMP3, SCAND3, SCARF2, SCD5, SCFD2, SCLT1, SCN11A, SCN2A, SCN4B, SDCCAG8, SDK1, SEC14L4, SEC16B, SECTM1, SELENOT, SELL, SEMA3A, SEMA3D, SEMA4D, SEMA5A, SEMA6A, SEMA6D, SEPTIN11, SEPTIN9, SERP1, SETD1A, SETD4, SETMAR, SETX, SFTPA2, SFXN2, SGCD, SGCZ, SGF29, SGIP1, SGMS1, SGSM2, SGTB, SH3BGRL3, SH3BP4, SH3PXD2A, SH3RF3, SHANK2, SHC4, SHISA6, SHKBP1, SHOC1, SHPRH, SHROOM3, SIGLEC8, SIL1, SIM1, SIPA1L2, SIPA1L3, SIRAL1, SKA3, SKAP2, SKI, SLA, SLC10A7, SLC12A8, SLC15A4, SLC1A2, SLC1A3, SLC22A10, SLC24A1, SLC25A10, SLC25A21, SLC25A24, SLC26A3, SLC27A3, SLC27A6, SLC29A3, SLC2A10, SLC2A3, SLC30A10, SLC35D4, SLC35E4, SLC35F4, SLC35F6, SLC37A3, SLC38A11, SLC39A10, SLC44A5, SLC46A3, SLC47A2, SLC4A5, SLC5A10, SLC5A5, SLC5A9, SLC66A2, SLC6A15, SLC6A6, SLC6A7, SLC6A9, SLC7A11, SLC7A8, SLC8A1, SLC8A3, SLC9A1, SLFN13, SLIT1, SLIT2, SLIT3, SLPI, SLX4, SLX4IP, SLX9, SMAD1, SMAD3, SMAP2, SMARCB1, SMCO2, SMIM12, SMIM24, SMOC2, SMPD2, SMUG1, SNCAIP, SND1, SNED1, SNTB1, SNTG1, SNX29, SORBS2, SORBS3, SORCS3, SOX5, SOX6, SOX7, SPAG17, SPATA17, SPATA9, SPECC1, SPESP1, SPHKAP, SPICE1, SPIDR, SPMIP2, SPMIP3, SPOCK3, SPP2, SPRR4, SPTBN1, SPTBN4, SPTY2D1, SRGAP1, SRGAP3, SRPRA, SSH3, SSU72, ST8SIA1, ST8SIA4, STAB2, STAG1, STAP1, STAU1, STEAP3, STIM2, STIMATE, STIMATE-MUSTN1, STKLD1, STON2, STRAP, STS, STT3B, STX12, STX1A, STXBP6, SUGCT, SUGP1, SULF1, SUMF1, SURF4, SYCP1, SYN2, SYN3, SYNE1, SYNE2, SYP, SYT1, SYT16, SYT6, SYT7, SYT9, SYTL3, TAF4, TAFA1, TAFA2, TAFA5, TANC2, TANGO2, TBC1D22A, TBC1D2B, TBC1D32, TBC1D5, TBC1D8, TBCA, TBX5, TCEA1, TCERG1L, TCF4, TDO2, TEDC1, TEKT2, TENM2, TENM3, TERB1, TERF1, TEX11, TEX38, TEX9, TFAP2D, TFDP2, TFEC, TG, TGFA, TGFBR3, TGM1, THRB, THSD7A, THSD7B, TICAM2, TIE1, TIMP4, TLE4, TMBIM1, TMC2, TMED3, TMED7, TMED7-TICAM2, TMEM132B, TMEM132D, TMEM135, TMEM143, TMEM163, TMEM164, TMEM184A, TMEM212, TMEM240, TMTC2, TNFAIP3, TNFRSF6B, TNFSF9, TNKS, TNNI2, TNPO1, TNS3, TOM1L1, TP53INP1, TPD52, TPD52L1, TPH2, TPK1, TRAM2, TRAPPC12, TRAPPC9, TRHDE, TRIM21, TRIM5, TRIO, TRIQK, TRPM2, TRPM3, TSBP1, TSHZ2, TSLIG3B, TSNARE1, TSPAN13, TSPAN18, TSPAN32, TTBK2, TTC27, TTC28, TTC6, TTI1, TTLL6, TTN, TTYH1, TUBGCP2, TUBGCP6, TUFT1, TUSC1, TUSC3, TUT4, TVP23C-CDRT4, TXNDC5, TXNL4A, TXNRD1, UBAC2, UBASH3A, UBASH3B, UBE2F, UBQLN1, UBR1, UBR4, UBR5, UBXN11, UGCG, UGT3A2, ULK4, UNC13C, UNC5B, UNC5C, UNC79, UPF1, UPK1B, USH2A, USP4, USP47, USP54, UXS1, VAT1L, VAV2, VAV3, VCL, VEGFC, VPS13B, VPS54, VPS8, VRK1, VSX1, VWA5A, VWC2, WDCP, WDFY4, WDR25, WDR43, WDR70, WDR90, WFDC5, WFIKKN1, WHRN, WWC1, WWP2, WWTR1, XDH, XKR4, XPO4, XPO6, YEATS2, ZAP70, ZBED1, ZBTB16, ZBTB20, ZBTB7C, ZC2HC1B, ZC4H2, ZFAND5, ZFHX4, ZFP64, ZFPM1, ZFYVE1, ZMAT4, ZNF148, ZNF236, ZNF254, ZNF266, ZNF273, ZNF304, ZNF385D, ZNF407, ZNF423, ZNF536, ZNF586, ZNF608, ZNF618, ZNF653, ZNF704, ZNF716, ZNF724, ZNF747, ZNF768, ZNF804A, ZNF804B, ZW10, ZYG11A

Column: NIHMS2029380-supplement-Table_S3_7_18_xlsx.xlsx-All_sSNVs_Annotations-Gene
Genes (1549): AAMP, ABCA12, ABCA9, ABCC12, ABCG1, ABCG2, ABHD18, ABHD2, ABHD5, ABLIM2, ABLIM3, ACADS, ACER3, ACOXL, ACSF3, ACSL5, ACSM6, ACSS3, ADAM12, ADAMTS16, ADAMTS2, ADAMTS20, ADAMTS6, ADAMTSL2, ADAMTSL3, ADAP1, ADARB2, ADCY2, ADD3, ADGRB3, ADGRL2, ADK, ADPRS, AEBP1, AEBP2, AFAP1L1, AFAP1L2, AFF1, AFF3, AGAP1, AGGF1, AGPAT2, AHCYL2, AHDC1, AIG1, AJAP1, AJM1, AK9, AKAP6, AKAP7, AKNAD1, AKR1C3, AKT3, ALCAM, ALK, ALKAL2, AMOTL1, ANGPT1, ANGPTL2, ANKRD13D, ANKRD42, ANKRD50, ANKS1B, ANO10, ANO6, ANP32A, ANTXR2, ANXA11, ANXA4, AP4M1, APBB1IP, APOD, APOL3, APP, AQP1, ARB2A, ARFRP1, ARHGAP10, ARHGAP20, ARHGAP26, ARHGDIG, ARHGEF10, ARHGEF28, ARID1B, ARL15, ARMC2, ARMC8, ARMC9, ARMH3, ARNT2, ASAH2B, ASB16, ASB4, ASCC1, ASCC2, ASIC2, ASTN1, ATAD1, ATAD2, ATAD3A, ATCAY, ATF7IP, ATF7IP2, ATG101, ATG16L1, ATN1, ATP10A, ATP10D, ATP13A4, ATP1A2, ATP1B3, ATP2B1, ATP4B, ATP6V0D1, ATP8A1, ATP8A2, ATP8B4, ATP9B, ATPAF1, ATRNL1, ATXN1, ATXN7, AUH, AUTS2, AXIN1, B3GNT2, B4GALNT4, BAG6, BANK1, BBS9, BCAP29, BCKDHB, BEGAIN, BEND6, BICD1, BICD2, BICRA, BIN1, BLOC1S5, BMP5, BMP6, BPTF, BRAF, BRAT1, BRINP1, BRINP3, BTAF1, BTBD2, BTBD9, BUD23, C10orf143, C10orf90, C11orf24, C11orf58, C12orf57, C16orf95, C1D, C22orf23, C2CD2, C2CD2L, C2CD5, C9, C9orf153, CA3, CACHD1, CACNA1D, CACNA1E, CACNA1H, CACNA1S, CACNA2D1, CACNA2D2, CACNA2D3, CACNB3, CACNG4, CADPS, CADPS2, CALB2, CALM1, CALN1, CAMK1G, CAMK2B, CAMK4, CAMKMT, CAMTA1, CAPG, CAPN12, CAPZB, CARD19, CARD9, CARS2, CASK, CASP4, CATSPERG, CBFA2T3, CBL, CBLB, CCAR1, CCDC120, CCDC125, CCDC148, CCDC149, CCDC171, CCDC178, CCDC180, CCDC24, CCDC3, CCDC33, CCDC50, CCDC90B, CCER2, CCL21, CCL8, CCNY, CCR4, CCR5, CCSER1, CCT6B, CD164, CD302, CD47, CD5, CD5L, CDC37L1, CDC42BPA, CDC42SE2, CDC45, CDH1, CDH12, CDH13, CDH19, CDH23, CDH4, CDIPT, CDK19, CDKAL1, CDKL1, CDKL3, CDKN1A, CDRT4, CDYL2, CEACAM4, CEBPZ, CELF5, CELSR1, CEMIP, CEMIP2, CENPA, CEP112, CEP128, CEP131, CEP83, CEP85, CEP89, CEP95, CERCAM, CERS4, CERS6, CFAP221, CFAP46, CFAP61, CFAP92, CGN, CHCHD6, CHD1L, CHD5, CHM, CHRM2, CHRM3, CHRNA3, CHRNB4, CHST10, CHSY3, CILK1, CIPC, CISD2, CLASP1, CLCF1, CLCNKA, CLDN25, CLDN5, CLEC16A, CLIC6, CLIP4, CLTCL1, CLVS1, CMIP, CMPK2, CNBD1, CNGB1, CNKSR2, CNOT11, CNP, CNTFR, CNTN4, CNTN5, COA8, COL11A2, COL13A1, COL14A1, COL25A1, COL27A1, COL4A5, COL5A1, COMMD1, COP1, COPG2, COPS9, COX10, COX17, COX19, CPED1, CPNE4, CPNE5, CPQ, CPT1A, CPVL, CPXM2, CRACDL, CRAMP1, CREBRF, CREM, CRTAC1, CRTC1, CRYM, CSF1R, CSMD1, CSMD2, CSMD3, CSNK1A1L, CSNK1E, CSNK1G2, CSNK2A1, CTIF, CTNNA1, CTNNA2, CTNND2, CUBN, CUX1, CYB5R4, CYP1A1, CYP4F22, CYP7B1, CYTH4, DAB1, DACH2, DBF4B, DCAF10, DCAF8, DCC, DCDC1, DCK, DCLK1, DCUN1D2, DDX17, DDX19B, DENND5A, DGKB, DGKI, DHRSX, DIAPH1, DIAPH3, DIO2, DIP2C, DIPK1B, DKK3, DLAT, DLEC1, DLEU7, DLG1, DLG2, DLGAP1, DMAC1, DMD, DNA2, DNAAF4, DNAH10, DNAH14, DNAH6, DNAH8, DNAJA3, DNAJC27, DNAJC7, DNLZ, DNM2, DNM3, DNMT3A, DOCK2, DOCK5, DOT1L, DPF3, DPP10, DPP6, DPT, DPY19L4, DPYD, DPYS, DRC11, DRC4, DSCAM, DSCAML1, DST, DTHD1, DTNA, DTX1, DUOX1, DUSP6, DYM, DYSF, EBF3, ECE1, EDA, EDEM3, EDN3, EEFSEC, EFCAB12, EFCAB14, EFCAB6, EFHC1, EFHD2, EFL1, EFR3A, EGLN3, EIF2AK2, EIF3E, EIF4E3, ELAVL3, ELMOD3, ELOVL6, ELP3, ELP4, EMC2, EMC3, EML6, EN2, ENTREP3, EPB41L5, EPHA6, EPHA8, EPHB1, ERBB4, ERC1, ERC2, ESR1, ESR2, ESRP2, ESRRG, ESYT3, ETS1, ETS2, ETV6, EVL, EXD3, EXOC2, EXOC6, EXOC6B, EXOC7, EXTL3, EYS, F11, FAM169A, FAM194C, FAM219A, FAM53A, FAM78B, FAM9B, FANCA, FARP1, FARS2, FAT3, FBN1, FBN2, FBXL7, FBXO9, FBXW7, FCAR, FCN1, FEZ2, FGD5, FGF12, FGF13, FGF14, FGFRL1, FGGY, FHIP1A, FHIT, FHOD3, FIBCD1, FIP1L1, FIRRM, FKBP1B, FLI1, FLNC, FLT1, FNDC3B, FOS, FOXN1, FOXN3, FOXP1, FOXRED1, FREM3, FRMD3, FRMD5, FRY, FSTL5, FTO, FUT8, FXYD6, FXYD6-FXYD2, FYTTD1, GABRA6, GABRB1, GABRB3, GABRG3, GABRP, GAD1, GADL1, GALNT10, GALNT16, GALNT5, GALNT8, GALNTL6, GANC, GAPVD1, GATA4, GBE1, GCNT2, GDPD5, GFRA2, GGT7, GHR, GHRHR, GKN2, GLE1, GLRX2, GLRX3, GMCL1, GNA15, GNAI3, GNG7, GNGT1, GOLGA1, GOLGA7B, GPATCH11, GPATCH3, GPBP1L1, GPC4, GPC6, GPD2, GPHN, GPN2, GPR176, GPR26, GPR37, GPR39, GPRIN3, GPSM1, GRAMD4, GREP1, GRIA1, GRID1, GRID2, GRIK4, GRIN2A, GRIN2D, GRIN3A, GRINA, GRIP1, GRK3, GRK5, GRM4, GRM7, GRN, GRPEL2, GSDMD, GSK3B, GSX2, H6PD, HACD2, HAPLN4, HCN1, HDAC4, HDAC6, HDAC9, HDDC2, HEATR4, HEATR5B, HECA, HECW1, HELZ, HELZ2, HERC2, HERPUD1, HGF, HGS, HMCN2, HMGXB3, HPRT1, HR, HS3ST4, HS6ST3, HSD17B13, HSD3B7, HSF5, HSP90AA1, HSPA14, HSPA4L, HSPB7, HSPG2, IFNGR1, IGF1R, IGF2BP2, IGFBP7, IGFBPL1, IGFL4, IGSF21, IGSF3, IGSF9, IL1R1, IL1RAPL1, IL22RA1, ILF2, IMMP2L, INCA1, INIP, INKA2, INPP4B, INPP5A, INPP5D, INSR, INSYN2B, INTS1, INTS3, INTU, IPO7, IQCK, IQCM, IQSEC1, ISG20, ITFG1, ITGA8, ITGAL, ITGB3, ITIH4, ITM2B, ITPA, ITPR1, ITPR2, ITPR3, IYD, JADE1, JAML, JAZF1, JMJD1C, JMY, JPH2, JPH3, JPT2, JUP, KAT6B, KATNAL2, KAZN, KBTBD8, KCMF1, KCNA6, KCNAB1, KCNAB2, KCNB1, KCNB2, KCND2, KCNE1, KCNH2, KCNH5, KCNH7, KCNH8, KCNJ10, KCNJ6, KCNMA1, KCNQ3, KCNQ5, KCNT1, KCP, KCTD3, KDELR1, KDELR3, KDM2B, KDM4C, KIAA0825, KIAA1217, KIF1C, KIF24, KIF26B, KIT, KLC1, KLF12, KLF13, KLHDC3, KLHL1, KLHL15, KLHL22, KLHL35, KLHL6, KLHL8, KLK7, KLLN, KRTAP3-2, KSR2, KTN1, KY, LAMA2, LAMA4, LARGE1, LBH, LCORL, LDB3, LGALS3BP, LHB, LHFPL3, LHPP, LIG3, LINGO2, LINS1, LIPA, LLGL1, LMBR1, LMCD1, LMX1A, LOC124900467, LPAR1, LPP, LRCH1, LRMDA, LRP12, LRP1B, LRRC20, LRRC28, LRRC3B, LRRC4C, LRRCC1, LRRIQ1, LRRIQ3, LRRIQ4, LRRTM4, LSAMP, LTV1, LUZP2, LY75, LY75-CD302, LYN, LYPD6, LZTS1, M1AP, MACROD2, MACROH2A1, MAD1L1, MADD, MAFA, MAGI1, MAGI2, MAGI3, MAMLD1, MAN1A1, MAN1A2, MANEAL, MAP2, MAP3K13, MAP3K7, MAP6, MAPK10, MAPK4, MAPK8IP3, MAPKAP1, MARCHF1, MARCHF7, MARK4, MATR3, MBD5, MBNL2, MBP, MCCC1, MCF2L2, MCM7, MCTP1, MCTP2, MDGA2, MEA1, MECOM, MED1, MED13L, MED15, MED26, MEGF11, MEIOC, MESD, METTL26, MFHAS1, MFSD2B, MGAT4C, MGAT5, MICAL1, MICAL3, MIER2, MIPOL1, MKLN1, MLC1, MLIP, MLLT10, MMP2, MNT, MORF4L1, MPEG1, MPRIP, MRGPRF, MRGPRG, MRPL1, MRPL12, MRPS22, MSR1, MSRA, MSRB3, MTAP, MTCL1, MTIF2, MTMR12, MTMR7, MTNR1A, MTREX, MTSS1, MTUS2, MUC2, MUSTN1, MX2, MYLK4, MYO10, MYO16, MYO18B, MYO1A, MYO1H, MYO3B, MYO7A, MYO7B, MYO9A, MYOCD, MYT1L, NAA35, NAALADL2, NAMPT, NAV1, NAV2, NAV3, NBEAL1, NCAN, NCKAP5, NCOA1, NCOR2, NDRG2, NDUFA10, NDUFAF2, NDUFAF6, NDUFAF7, NDUFB9, NEB, NEBL, NECTIN1, NEDD4, NEGR1, NEK1, NEK10, NELL1, NELL2, NEMF, NEMP1, NFATC3, NFIA, NFIB, NFIX, NFKBIB, NGEF, NHSL2, NINL, NKAIN2, NKAIN3, NKPD1, NKX2-8, NLGN1, NLGN4X, NLN, NLRC3, NMD3, NME9, NMI, NMNAT2, NMRAL1, NOL10, NOS1, NOS1AP, NOTCH1, NOTCH3, NOX3, NOXA1, NPAS3, NPHP4, NPNT, NR2C2AP, NR3C2, NR4A1, NRCAM, NREP, NRG3, NRIP3, NRP1, NRXN1, NRXN2, NRXN3, NSD1, NSD2, NTM, NTMT2, NTSR1, NUCB2, NUCLEOLIN, NUDT7, NUP210, NYAP2, OBSCN, OCLN, OLA1, OLFM1, OPCML, OPHN1, OPLAH, OR1I1, OR2AG2, OR2AK2, OR2F2, OR2G6, OR2L13, OR51E1, OR52K2, OR5J2, OR6X1, OR7A10, OSBPL5, OSBPL6, OSER1, PACRG, PACS1, PACS2, PACSIN1, PAK4, PALLD, PARD3, PARD3B, PARD6G, PARP10, PAX1, PAX2, PBX3, PC, PCDH15, PCDH9, PCDHB10, PCDHB11, PCDHB9, PCED1B, PCLO, PCSK5, PDC, PDE10A, PDE1C, PDE3B, PDE4B, PDE4D, PDE6A, PDE7B, PDE9A, PDGFD, PDGFRA, PDIA2, PDLIM1, PDLIM5, PDS5B, PDSS2, PDZD2, PELI3, PEPD, PER2, PEX14, PGAP4, PGBD5, PHACTR1, PHACTR2, PHACTR3, PHF2, PHF20L1, PHF21A, PHKB, PHLDB1, PHYHIPL, PIAS1, PIBF1, PID1, PIEZO1, PIEZO2, PIGK, PIGR, PIK3AP1, PIK3C2A, PIM1, PINX1, PIP4K2A, PIP5K1C, PKHD1, PKP4, PLA2G4D, PLA2G4E, PLA2R1, PLAG1, PLAGL2, PLCB4, PLCXD3, PLD5, PLEC, PLEKHG5, PLEKHM2, PLPPR3, PLS1, PLXDC2, PLXNA4, PMFBP1, PNKD, PNLIPRP3, PNPLA5, PNPLA6, POLD2, POLD3, POLK, POLQ, POLR2B, POLR2F, POMT2, POPDC2, POU2F1, POU2F3, POU6F2, PPCDC, PPFIA2, PPIL4, PPP1R37, PPP2R2B, PPP3CC, PRAM1, PRAME, PRDM8, PREX1, PRICKLE3, PRKAR1B, PRKCE, PRKCH, PRKCZ, PRKD1, PRKG1, PRKN, PRLR, PRMT8, PROX1, PRR36, PRRC2A, PRSS12, PSMA1, PSMA6, PSMD1, PTBP1, PTEN, PTH2R, PTK2, PTPN6, PTPRD, PTPRG, PTPRJ, PTPRK, PTPRM, PTPRN2, PTPRQ, PTX4, PUF60, PUM1, PUS1, PXDN, PXYLP1, QPCT, QRICH1, QSER1, QTGAL, RAB11FIP4, RAB19, RAB40C, RAB6B, RABGAP1L, RABGGTA, RABL6, RAD21L1, RAD51AP1, RAD51B, RALGAPA2, RALGAPB, RALGPS1, RALGPS2, RAP1A, RAP1GAP, RASA3, RBBP8, RBFOX1, RBFOX3, RBM19, RCOR3, REDIC1, REEP4, RELCH, REPS1, RERE, REXO1, RFESD, RFX3, RFX4, RFXANK, RGL1, RGS14, RGS5, RGS6, RGS7, RHOT2, RIMBP2, RIMKLB, RIOX1, RNASE3, RNF144B, RNF150, RNF175, RNF212B, RNF38, RNF4, RNFT2, RNLS, RO60, ROBO2, RORA, RORB, RPL18A, RPL22L1, RPL31, RPRD1A, RPS6KA2, RPS6KC1, RPTOR, RRP36, RSRC1, RTEL1, RTN4R, RUNX1, RUNX2, RUVBL2, RYBP, RYR2, SACK1G, SAMD12, SAMD4A, SAMSN1, SASH1, SAXO3, SBF1, SBSPON, SCAMP3, SCAND3, SCARF2, SCD5, SCFD2, SCLT1, SCN11A, SCN2A, SCN4B, SDCCAG8, SDK1, SEC14L4, SEC16B, SECTM1, SELENOT, SELL, SEMA3A, SEMA3D, SEMA4D, SEMA5A, SEMA6A, SEMA6D, SEPTIN11, SEPTIN9, SERP1, SETD1A, SETD4, SETMAR, SETX, SFTPA2, SFXN2, SGCD, SGCZ, SGF29, SGIP1, SGMS1, SGSM2, SGTB, SH3BGRL3, SH3BP4, SH3PXD2A, SH3RF3, SHANK2, SHC4, SHISA6, SHKBP1, SHOC1, SHPRH, SHROOM3, SIGLEC8, SIL1, SIM1, SIPA1L2, SIPA1L3, SIRAL1, SKA3, SKAP2, SKI, SLA, SLC10A7, SLC12A8, SLC15A4, SLC1A2, SLC1A3, SLC22A10, SLC24A1, SLC25A10, SLC25A21, SLC25A24, SLC26A3, SLC27A3, SLC27A6, SLC29A3, SLC2A10, SLC2A3, SLC30A10, SLC35D4, SLC35E4, SLC35F4, SLC35F6, SLC37A3, SLC38A11, SLC39A10, SLC44A5, SLC46A3, SLC47A2, SLC4A5, SLC5A10, SLC5A5, SLC5A9, SLC66A2, SLC6A15, SLC6A6, SLC6A7, SLC6A9, SLC7A11, SLC7A8, SLC8A1, SLC8A3, SLC9A1, SLFN13, SLIT1, SLIT2, SLIT3, SLPI, SLX4, SLX4IP, SLX9, SMAD1, SMAD3, SMAP2, SMARCB1, SMCO2, SMIM12, SMIM24, SMOC2, SMPD2, SMUG1, SNCAIP, SND1, SNED1, SNTB1, SNTG1, SNX29, SORBS2, SORBS3, SORCS3, SOX5, SOX6, SOX7, SPAG17, SPATA17, SPATA9, SPECC1, SPESP1, SPHKAP, SPICE1, SPIDR, SPMIP1, SPMIP2, SPMIP3, SPOCK3, SPP2, SPRR4, SPTBN1, SPTBN4, SPTY2D1, SRGAP1, SRGAP3, SRPRA, SSH3, SSU72, ST8SIA1, ST8SIA4, STAB2, STAG1, STAP1, STAU1, STEAP3, STIM2, STIMATE, STIMATE-MUSTN1, STKLD1, STON2, STRAP, STS, STT3B, STX12, STX1A, STXBP6, SUGCT, SUGP1, SULF1, SUMF1, SURF4, SYCP1, SYN2, SYN3, SYNE1, SYNE2, SYP, SYT1, SYT16, SYT6, SYT7, SYT9, SYTL3, TAF4, TAFA1, TAFA2, TAFA5, TANC2, TANGO2, TBC1D22A, TBC1D2B, TBC1D32, TBC1D5, TBC1D8, TBCA, TBX5, TCEA1, TCERG1L, TCF4, TDO2, TEDC1, TEKT2, TENM2, TENM3, TERB1, TERF1, TEX11, TEX38, TEX9, TFAP2D, TFDP2, TFEC, TG, TGFA, TGFBR3, TGM1, THRB, THSD7A, THSD7B, TICAM2, TIE1, TIMP4, TLE4, TMBIM1, TMC2, TMED3, TMED7, TMED7-TICAM2, TMEM132B, TMEM132D, TMEM135, TMEM143, TMEM163, TMEM164, TMEM184A, TMEM212, TMEM240, TMTC2, TNFAIP3, TNFRSF6B, TNFSF9, TNKS, TNNI2, TNPO1, TNS3, TOM1L1, TP53INP1, TPD52, TPD52L1, TPH2, TPK1, TRAM2, TRAPPC12, TRAPPC9, TRHDE, TRIM21, TRIM5, TRIO, TRIQK, TRPM2, TRPM3, TSBP1, TSHZ2, TSLIG3B, TSNARE1, TSPAN13, TSPAN18, TSPAN32, TTBK2, TTC27, TTC28, TTC6, TTI1, TTLL6, TTN, TTYH1, TUBGCP2, TUBGCP6, TUFT1, TUSC1, TUSC3, TUT4, TVP23C-CDRT4, TXNDC5, TXNL4A, TXNRD1, UBAC2, UBASH3A, UBASH3B, UBE2F, UBQLN1, UBR1, UBR4, UBR5, UBXN11, UGCG, UGT3A2, ULK4, UNC13C, UNC5B, UNC5C, UNC79, UPF1, UPK1B, USH2A, USP4, USP47, USP54, UXS1, VAT1L, VAV2, VAV3, VCL, VEGFC, VPS13B, VPS54, VPS8, VRK1, VSX1, VWA5A, VWC2, WDCP, WDFY4, WDR25, WDR43, WDR70, WDR90, WFDC5, WFIKKN1, WHRN, WWC1, WWP2, WWTR1, XDH, XKR4, XPO4, XPO6, YEATS2, ZAP70, ZBED1, ZBTB16, ZBTB20, ZBTB7C, ZC2HC1B, ZC4H2, ZFAND5, ZFHX4, ZFP64, ZFPM1, ZFYVE1, ZMAT4, ZNF148, ZNF236, ZNF254, ZNF266, ZNF273, ZNF304, ZNF385D, ZNF407, ZNF423, ZNF536, ZNF586, ZNF608, ZNF618, ZNF653, ZNF704, ZNF716, ZNF724, ZNF747, ZNF768, ZNF804A, ZNF804B, ZW10, ZYG11A

Column: NIHMS2029380-supplement-Table_S3_7_18_xlsx.xlsx-coding_sSNVs_only-Gene_symbol
Genes (83): ACADS, AEBP1, ALCAM, ANO5, ANXA11, AQP1, ASB16, BAG6, BIN1, CA3, CACNG4, CATSPERG, CCR4, CDKN1A, CEP95, CNP, COPS9, COX10, DCAF8, DNA2, DNAJC27, DRC4, DUOX1, EMC3, F11, FAM194C, FAM53A, FCN1, FLNC, GGT7, GHRHR, GPN2, HEATR4, HSPG2, IL22RA1, INPP5D, KATNAL2, KCNB1, KLHDC3, LLGL1, LRRIQ4, MEIOC, NEB, NOTCH3, NOX3, NRIP3, NRP1, OR2G6, PARP10, PC, PLA2G4D, POLR2F, POU2F1, PRAM1, PTBP1, PTK2, PTX4, QRICH1, REEP4, RFXANK, RUVBL2, RYBP, SAMD4A, SHKBP1, SKA3, SLC29A3, SLC6A7, SMAD3, SRPRA, SSH3, STX12, TEX11, TGM1, TTN, TUBGCP2, TXNRD1, UBR4, UPF1, USP4, WDR43, WFIKKN1, ZAP70, ZNF586

Column: NIHMS2029380-supplement-Table_S6_xlsx.xlsx-Sheet1-Nearest_Gene
Genes (52): ACO1, AJM1, ANKRD7, ARMCX5, ASCC2, ATP10A, B4GALNT4, C8orf33, C9orf153, CCDC149, CCDC54, CDC42BPA, CNTNAP2, CYP4F22, DRC4, ECI2, ETS1, EXOC7, FAM78B, FAT3, GANC, HACD2, KCNH2, KLLN, LINGO2, LRRTM4, MLIP, NCKAP5, NECTIN1, NEDD4, NEURL1B, NFIX, PACRG, PARP10, PIBF1, PKP4, PLEKHM2, POU2F3, RALGAPA2, RBM19, REEP4, RPTOR, SEPTIN11, SH3BGRL2, SLC47A2, SLC6A6, SLC7A8, SPTY2D1, STX12, SUCLG1, UBXN11, ZNF653

Column: NIHMS2029380-supplement-Table_S9_7_18_24_xlsx.xlsx-Sheet3-TargetGene
Genes (205): ABCB8, ACTA2, ADAP1, ADCY5, AEBP1, AGPAT2, ALDH1B1, ANKRD13D, ARFGEF2, ARHGAP10, ARSD, ASCC2, ATAD1, ATOH7, ATPAF1, B3GNT5, BMP1, BTN1A1, BTN3A1, BTN3A2, BTN3A3, BUD23, CCDC148, CCDC3, CCPG1, CD47, CEBPZ, CEP135, CLCNKA, CLCNKB, CNN1, DCAF10, DIPK1B, DNA2, DNAH6, DNMT3A, DRC4, DUSP6, ECSIT, ECT2, EGFL7, ELAVL3, ENTREP3, EPOR, ERICH6, ERV3-1, ERV3-1-ZNF117, EXOC7, EXOSC3, FAM171A2, FAS, FBXO10, FHIP1A, FIBCD1, FOS, FOXJ1, FOXO3, FRMPD1, GADL1, GALNT4, GALR2, GPATCH3, GPD1L, GPN2, GRHPR, GRINA, GRK6, GRN, GVQW3, GZF1, HMGN4, HR, HSPB7, IFI6, IFT57, IGF1R, IGLON5, ILF2, JDP2, KCNH2, KCTD3, KDR, KLHL35, KLHL6, KLLN, LGI3, LYL1, MAFA, MAP2, MCF2L2, MINPP1, MNS1, NCEH1, NDUFAF7, NEDD4, NEK9, NEURL1B, NKX2-1, NKX2-8, NLGN1, NMI, NOS3, NPR1, NXT1, ODAD3, OSBPL10, OSR1, PAPSS2, PARP10, PAX2, PAX9, PDE3B, PDGFRA, PDLIM7, PEG3, PHLDB1, PIERCE2, PIGB, PIGBOS1, PIM1, PKP4, PLEKHM2, POC1B, POC1B-GALNT4, POLR1E, PPARA, PRKX, PRTG, PSEN1, PTEN, PYGO1, RAB13, RAB27A, RAB3D, RBM25, REEP4, RFX7, RGL3, RNF157, RNLS, RSL24D1, RUFY2, RUNDC3A, S100A1, S100A13, S100A16, S100A2, SACK1G, SAXO4, SELENOT, SIAH2, SLC10A2, SLC25A21, SLC25A39, SLC25A51, SLC26A4, SLC27A3, SLC38A11, SLC46A3, SLC47A2, SLC4A2, SMARCD3, SNAPIN, SPTY2D1, SRP72, SSH3, SSTR4, STAMBPL1, STKLD1, STT3B, STX12, STX1A, SURF1, SURF2, SURF4, SURF6, SYT7, TCEA1, TEN1, TEX9, TGFBR2, THBD, THEMIS2, TMEM163, TMEM217, TMEM86A, TMUB1, TNFSF10, TOMM5, TRIM36, TRMT10B, TSPAN16, UEVLD, UNC80, VPS37D, WHRN, ZACN, ZBTB5, ZFYVE1, ZNF138, ZNF273, ZNF627, ZNF653, ZNF667, ZNF860
